Source: Rummagene, which extracts columns of genes from supplementary tables. Genes are given as human symbols even where the study used another organism, and not in the table's order.

Genes (6): CLIC1, PRB3, MSH5, BAG6, GPANK1, C6orf47
Column: froh-06-1658558.nxml-Table_1-Group

Paper: PMC12507876
